Paper: PMC12351496
Source: Rummagene, which extracts columns of genes from supplementary tables. Genes are given as human symbols even where the study used another organism, and not in the table's order.

Column: ALZ-21-e70419-s004.pdf-45-NAME
Genes (49): ACHE, ADCYAP1, AQP4, CALB1, CD8A, CYP4X1, DBH, DDC, DGKB, DLX1, DLX2, DRD1, DRD2, FGF14, FRMPD4, GABRA1, GABRB2, GAD1, GAD2, GRIA4, GRM5, HAP1, HCN1, MBP, MMP2, NEFH, NEFL, NGFR, NKX6-2, NPY, NTRK1, OLIG2, PDE1B, PTPRR, RAB3C, RET, RIMS1, RYR3, S100B, SCN1A, SHH, SLC12A5, SLC18A3, SLC32A1, SORCS3, TENM2, TH, TLR4, XK

Column: ALZ-21-e70419-s004.pdf-50-Probe_Name
Genes (49): ACHE, ADCY5, ADCY8, ADCYAP1, ADORA1, AGER, AMIGO1, APOE, AQP4, ARC, ARHGAP44, ATP13A2, ATP2B3, ATP6V0C, ATP6V0E2, ATP6V1G2, B4GALT6, BACE1, BCHE, BDNF, BNIP3, CA2, CACNA1B, CACNB2, CADM3, CALB1, CALB2, CALM1, CAMK2D, CAMK2G, CAST, CCL5, CCND1, CD44, CDK2, CDS1, CHL1, CHMP2B, CHRNA7, CLU, CNR1, CNTN1, CNTNAP1, COL4A1, CPLX1, CRH, CSF1, CX3CL1, CXCR4

Column: ALZ-21-e70419-s004.pdf-51-CYP4X1
Genes (49): DAGLA, DGKB, DLGAP1, DRD2, EFR3A, EGFR, EPHA4, EPHA5, EPHA6, ERLEC1, FGF12, FOS, FRMPD4, GAA, GABRA1, GABRA4, GABRB2, GABRG2, GAD1, GAL3ST1, GBA1, GDPD2, GLRB, GLS, GNAO1, GNPTAB, GNPTG, GPD1L, GRIA1, GRIA2, GRIA4, GRIK2, GRIN1, GRIN2B, GRM5, GRN, GUCY1B1, HAP1, HCN1, HDAC1, HEXB, HMOX1, HSPB1, IL13RA1, INHBB, INPP5F, ITPR1, ITPR2, LAMB2

Column: ALZ-21-e70419-s004.pdf-52-LAMP1
Genes (49): LIF, LPAR1, MAGEE1, MAP2K1, MAPT, MYC, NEFH, NEFL, NES, NGF, NLGN4X, NMB, NOL3, NOTCH3, NPAS4, NPC2, NPTN, NPY, NQO1, NRXN1, NSF, NTNG1, NTRK1, NTS, OLFM3, OLIG2, OPTN, PCNA, PDGFRB, PIK3CB, PINK1, PLA2G4C, PLAAT3, PLCB1, PLXNB3, PMP22, PPARGC1A, PPT1, PRKCA, PRKCE, PRNP, PTDSS1, PTPRR, RIMS1, RTN4, RYR1, RYR2, RYR3, S100B

Column: ALZ-21-e70419-s004.pdf-53-SCN1A
Genes (33): SCN2A, SHH, SIRT2, SLC1A1, SLC2A1, SLC32A1, SLC4A10, SLC9A6, SNAP91, SNCA, SNCB, SORCS3, SORL1, SP1, STX1A, SYT1, SYT13, SYT4, SYT7, TBR1, TGFB1, TH, THY1, TLR4, TNC, TNFRSF10B, TNFRSF1A, TNR, TP53, TSPO, UNC13A, WFS1, XK

Column: ALZ-21-e70419-s004.pdf-54-Probe_Name
Genes (49): ACAA1, ACHE, ACIN1, ACTN1, ADORA1, ADORA2A, ADRA2A, ALDH1L1, AMPH, AP3M2, APC, AQP4, ATP6V0E1, BAX, BCHE, BID, C3, CACNA1C, CACNB2, CADPS, CALB2, CALM1, CASP6, CASP7, CAST, CCND1, CDK5, CLDN15, CLN3, CLU, CNKSR2, CNTF, CRH, CRTC2, CTNS, CUL1, CUL3, CXXC1, CYP4X1, DAGLA, DDC, DDIT3, DDX23, DGKB, DLGAP1, DLX1, DLX2, DRD4, EFNA1

Column: ALZ-21-e70419-s004.pdf-55-EGF
Genes (49): EGR1, EPHA3, EPHA5, EPHA7, FA2H, FGF12, FGF14, GABRA1, GABRB2, GAD1, GAD2, GALC, GBA1, GDPD2, GLRB, GNAI1, GNGT1, GPD1L, GRIA1, GRIA2, GRIA3, GRIA4, GRIK2, GRIN1, GRIN2A, GRIN2B, GRIN2C, GRIN2D, GRIN3B, HGF, HIF1A, HNRNPM, HSPB1, HYCC1, IDE, IDH1, IGF1R, IKBKB, INHBB, ITPR2, KATNA1, KCNB1, KCNJ10, LAMB2, LAMP1, LIF, LRRC25, MAPK10, MYORG

Column: ALZ-21-e70419-s004.pdf-56-MBP
Genes (49): MGMT, MSN, MTA2, MTOR, MYD88, NAGLU, NEFH, NEFL, NELL2, NGFR, NLGN4X, NMB, NOSTRIN, NOVA1, NPAS4, NPY, NTNG1, NTS, P2RX4, PARP1, PCSK2, PDE1B, PDE4D, PDGFRB, PECAM1, PHF19, PIK3CB, PLCB1, PLCB3, PLXNC1, PMP22, POLR2B, POLR2J, PPM1L, PRKCA, PRKCB, PSMB8, PTPRN2, PTPRR, RAB3C, RAF1, RAPGEF2, RASGRP1, RET, RYR1, RYR2, RYR3, SCAMP2, SF3A2

Column: ALZ-21-e70419-s004.pdf-57-SIRT7
Genes (30): SLA, SLC12A5, SLC17A6, SLC18A3, SLC32A1, SLC8A1, SNCA, SNCAIP, SORCS3, SOX9, STAMBPL1, STX1A, SYT1, SYT13, SYT4, TAF6L, TCIRG1, TENM2, TF, TGFB1, TH, TNC, TP53, TRIM37, TSPO, UBE2N, UGT8, VCP, WFS1, XBP1
